Paper: PMC5857507
Gene lists read by software from the paper's tables and supplementary files (Rummagene). Names were converted to human gene symbols, whatever the organism studied; row order is not kept.

Column: 2186-3326-80-0109.nxml--Unnamed_0
Caption: associated with pollinosis in the replication phase (Plinear = 0.022 and PIBS = 0.027) (**Table 7**)  The results of the gene-based analysis in the NOD-like receptor (NLR) signaling pathway in the replication phase (P-value)TAB2MAPK9CARD9CARD6CARD8IL1B
Genes (6): IL1B, TAB2, CARD8, CARD6, CARD9, MAPK9
